Paper: PMC9618568 (part 9 of 47)
Source: Rummagene, which extracts columns of genes from supplementary tables. Genes are given as human symbols even where the study used another organism, and not in the table's order.

Column: 41467_2022_34255_MOESM10_ESM.xlsx-PEC_PODO-Unnamed_0
Caption: an 80% confidence threshold for low-resolution cell-type assignment to remove heterotypic doublets (Supplementary Fig. **7**)  Supplementary Data 7
Genes (2020): PPTC7, KLHL3, VAV3, DYNLT4, CYSTM1, TRAPPC12, ERMP1, ZNF608, STOX1, TJP1, CDH16, CRYAB, WT1, RAB5C, CACNA1E, CYP4F3, FAM193B, PAWR, FRMD4A, HOMER1, EPB41L4B, PHF19, CRADD, PAPSS2, PRKCQ, GALNT14, CLYBL, SDC2, PLCE1, KCNK13, SHROOM3, PIK3R3, DPYSL3, CLSTN2, ATP8A2, LOXL1, ALDH1A2, SNCA, HERC3, CAPN2, PLEKHM3, IQGAP1, FGF1, CRISPLD2, DHRS7B, NFKBID, CACNA1D, GABRR2, NIBAN2, ST7, KCNN2, RAB11FIP5, AHCY, ITPR2, SLC22A23, SOX6, PCDHGB2, PODXL, PRR5-ARHGAP8, CRPPA, C12orf60, FOXC1, MYO10, PLCXD3, LARGE1, GCNT2, ARHGAP20, CLMN, KIF13A, CREB1, IQCH, DZIP1, PDGFRB, CRACD, TBC1D22A, CD81, KLF13, PAM, TPD52, IDH2, NPSR1, AKAP19, EVL, ACAP1, GPC4, WDR72, SUSD4, NOTCH2, B9D1, FADS2, ABCC4, RPH3AL, ABHD17C, RPL37A, SH2B3, BUB1B-PAK6, MB, LCA5, UNC5C, TNFAIP2, NEBL, CACNB4, TMPRSS4, NFATC2, TPRG1, GOLM1, FNIP2, ACVR1B, OTUD7A, PARP10, ETNK2, PCDHGB4, S100A16, LRP5, CRTAC1, TSPAN11, PKNOX2, CRTC1, PRKAR2B, CFAP251, RSPH9, C1orf116, VTI1A, PCDH15, CLCNKB, FBXL20, EHD4, PXDNL, RAPGEF3, COL4A1, ATP2C1, AHNAK, NPLOC4, CSGALNACT1, RAP1GAP2, PCDHGA9, BCL9L, PDILT, HOGA1, RALGAPA2, SNX19, EPCAM, COA3, DTNA, TRAK1, RIPOR3, CMIP, C1QL1, PLEKHO1, RHOBTB3, VPS41, C8orf58, HNF4G, PCDHGB7, TPST2, TMPRSS2, ST6GALNAC6, MSH3, EEFSEC, HS6ST2, AGPAT4, CCDC3, ANXA6, LINGO1, ENOX1, TBC1D7, SPINT1, DNAJB2, VCL, ABCA4, EPHA3, ZMAT4, KCNJ10, NAV2, PDLIM3, SRGAP1, PPHLN1, CDH2, ITGA2, SLC25A21, CSMD2, TPK1, ZNF804B, TRAPPC3L, DNASE1, UXS1, OTUD7B, NAALADL2, UGT1A8, ARRDC2, COG7, TMEM130, CNDP1, PDGFA, LGI4, SLC47A2, MMP11, JDP2, SLC5A3, MGLL, SLC5A1, FGGY, TMEM212, PACC1, IDUA, SRGAP2C, CCDC33, NOSTRIN, C6, DLGAP1, SASH1, TOGARAM2, TNR, PPFIBP2, ASPSCR1, SLC7A5, LDLRAD3, F2R, MYRIP, NUDT4, DERL1, VSIR, PCDHGA7, TMEM98, TTC22, OLFML2A, HAAO, TMEM266, SQLE, EPHX2, INPP5A, THBS1, CDIP1, METTL21A, MED13L, CERKL, SFRP1, PPP2R3A, HRH1, WRN, PLCH2, CLDN10, NELL1, BMP7, MLPH, PCDHGA10, BTBD16, PCDHGA4, LLGL2, TMEM45B, CRB2, NHS, NFIB, TP63, DLST, DMGDH, CCDC85C, TBC1D2B, SUCLG2, FAM131C, RBFOX3, SALL1, GLYATL1, PELI2, HYAL1, ZBTB4, GPR176, GLI2, LIME1, BARX2, HRG, PARG, NUGGC, UGT1A5, POLI, AFAP1, SLC16A9, BNIP3L, CTXND1, TMOD2, IGSF3, NUAK1, AK4, SPARC, TRIM71, SAXO4, CGN, LIPH, WDPCP, KIAA1549, ECE1, ZNF496, FSCN1, NCOA3, INSYN1, ARHGEF12, FMN1, ABCC2, TERF2, DCAF8, TMCC1, MYO3B, DNM2, PRICKLE2, STAT5B, GSTM5, MAST4, SQOR, MTSS2, TMEM219, DGKB, TLR5, HDDC2, BEND5, CRTC3, ATF3, CCSER1, TMEM164, PDPR, CLTA, TRPM3, LAMP1, SLC30A10, HLF, RASSF6, PXK, FLVCR2, PALM, HFM1, CHST15, MDFIC, FBP1, FREM2, SMTNL2, PALLD, ADAMTS17, RBMS3, EYA2, PCOLCE2, SPTBN2, IKZF2, STXBP1, DGKD, GDA, GUCD1, SCMH1, ITPK1, MGST3, B3GNT2, PCED1B, SH3BP5, BAG3, PRDM5, TTC7B, AUTS2, DEPDC1B, PGCKA1, MGAT4C, CLIC5, AGPAT2, ZNF33B, FMO1, DOCK5, CNNM2, PTGER2, KIF25, SORT1, BRD10, COL4A3, STX11, GALNTL6, ACVR1, WNK2, PIK3C2G, MYC, COL4A6, PCDHGA12, CTTNBP2, PIK3CB, PARD6G, GRIK3, SEMA6D, PDK2, HOXB3, WDFY2, INSIG1, QTMAN, PCDHGA2, PDE7A, TFCP2L1, SELENBP1, ABCG2, FAT1, TK1, NPHS2, KPNA6, GLIPR2, C19orf12, DST, CERS5, AQP1, LIX1, SLC25A48, BBOX1, TRABD2B, SLC60A1, MRLN, MYO1D, CELSR1, SLC9D1, SYNJ2, COMMD10, STRBP, GFOD1, ACKR3, SLC12A1, KIF3B, SBSPON, ACE, C13orf42, PIGU, DOK7, CPNE5, TENM1, SNAP25, LYPD6, INSC, PLCL1, JUNB, USH2A, NSMF, SLC12A9, CYTIP, CFAP221, FHL1, ITIH5, GPSM1, HGD, CPQ, F3, CXADR, STX8, MRTFB, MAN1A1, ARHGEF40, KLHL13, ABHD6, MTARC2, STK32B, SEPTIN11, NTM, DEPDC4, SAFB2, CD200, GARRE1, TMEM132E, ACTN1, PDZRN3, RCAN2, FAM81A, MAN1C1, AHCYL2, ZYX, ACOT11, EGF, LAMA5, STAM2, PCDHGC3, RASSF5, ITPKB, SH3YL1, GLYAT, MAP6, ACOXL, TTC39A, OVOL1, GPR137B, STAG3, MYL3, BTBD7, NHSL1, MAPT, CCND2, SLC9A2, AFMID, PER1, ATP1B1, AFF3, RERG, ATG7, SEMA4D, TLE4, LRRFIP1, CLIP4, RAB11FIP4, UGT1A9, VCAN, RAI1, SETD2, AP2B1, CELF2, IL15, IL34, THAP8, LSP1, SIX2, ACAA1, PPP1R16B, ALDH18A1, SORCS1, RGS3, NPHS1, SLC25A37, DUSP1, FOXJ1, CREB5, GPI, DUSP14, FAM20C, ARL13B, TGFBR2, PVR, SYT7, SPECC1, KSR1, KIAA1614, DPEP1, PLEKHH2, SLX4IP, INTS3, FLNA, PKD1L1, PHLDB1, SCAMP2, PLAAT3, PDE6B, PCDHGA6, HNMT, TSPAN32, FBRSL1, FIGNL1, EIF4G3, C3, ZNF816-ZNF321P, PRSS8, ZBTB7C, LPCAT2, ARPC1A, STX3, RNF220, SLC1A1, GPT2, ADORA1, MAGI3, TRAF2, GABRG3, LOXL3, BLTP2, CHST11, AMFR, SLC25A42, C1QTNF1, GGACT, GLIS2, PRUNE2, FSTL1, DAAM2, TAOK3, MXRA8, MYOF, UGCG, SLC27A2, ERRFI1, RCC1L, ZSWIM6, PTPN1, ADAMTS9, ACTR3, VXN, FXYD6-FXYD2, SLC7A14, ELP4, MAPK8, UBR4, KCNK10, STAT5A, INPP5J, RBBP8, HOXD3, DOK1, SDK2, HIVEP1, BMPR1B, SPSB1, SLC39A4, SAMD5, OSBPL8, LRRC28, HPN, ZNRF1, PYGB, SH3GL2, TMEM63A, KLHL29, KIF6, SIK3, ILDR2, CLDN11, FOXD1, PDE4B, CCDC149, CELSR2, CMTM8, SYNPO2, SLC14A2, ATP2B4, TOM1, NTRK2, TIMM44, ZBTB16, SFMBT2, KCNIP4, KLF7, TANC1, PSAP, PCDHGA5, CBLB, NINL, AP2A2, RNF130, KCNN3, NLRP1, HNF1A, AK2, CDC42EP3, SLC29A3, PROM2, SNX10, MAL, CCDC40, GLDC, BTBD19, LAMB1, AOPEP, DSP, SRGAP3, RAI2, PTGER4, STK38L, KCTD1, ANO4, FAM151A, SLC39A14, SEMA3A, NFKBIZ, BOK, AXL, MYRF, GMDS, ARSB, SACK1F, CEP112, SIAH3, SHMT1, ZFAT, OXR1, SYN1, SRCIN1, ATP6V0D1, NBAS, COQ8A, SLC45A1, BCL2L1, RREB1, TRAP1, MAGI2, C1orf141, KCNJ15, MPPED2, SERPINA5, TNFRSF19, SETBP1, GLIS1, DBT, KIRREL1, EMX1, EPS15L1, GRIN2A, TET2, SMPDL3A, UGT1A6, FOXN4, GALNT10, SPTB, PTPN14, FOXD2, CTSD, STEAP2, UPP2, TRMT44, TRAPPC10, MXRA7, MFAP3L, CAMK2A, NUDT13, NRP2, GPT, HECW1, LHX4, NTNG1, GFRA2, SNX29, ARHGEF26, FOXO6, POLA2, GLG1, BHLHE41, TIMP3, EVA1C, TENM2, TRERF1, HBEGF, DNAH9, PSMA1, SLC4A4, CIT, LMOD1, OGDHL, PCK1, NHERF2, ZNF331, ANKRD33B, SLC43A1, LETM2, MCF2L, RFTN1, SEMA5B, EPB41L1, ZNF827, BST1, MGAM, CMYA5, IL1R1, FOS, CLCN5, VGLL4, CBR4, DUSP10, FSTL4, ARHGAP8, CASR, CAB39L, MACF1, SSBP4, HAO2, PRDM16, CD63, TRMT9B, ASS1, PCMTD2, CERS4, SH3RF2, SMAD6, BSND, HSD11B2, ATXN7L1, VDR, KLRG2, KCNMB2, FCHSD2, NNT, PIEZO1, EIF3E, ESPN, CHRNA4, FAM171A1, SPARCL1, ACSM2A, UTP4, MACROD2, EEIG1, PRKX, ANKIB1, PTPRG, RAB20, KHDRBS3, STARD13, NLGN1, STAT1, PCDHGB1, SHISAL1, BEND3, ANKRD29, FBXL7, PRXL2A, RRAGD, BGN, FRY, GRK5, SLC4A11, TBC1D30, CHP1, MGST1, PPM1H, KIAA1671, KCNJ6, ABCA1, PPARGC1B, ASCC1, EFHD1, PATZ1, ACSM3, MFSD6, PCTP, IL10RB, ARHGEF10L, IFI16, CADPS2, LARP1, WIPF1, ADAMTS19, FOXK1, MAMLD1, PNPLA1, TRAM2, ITPA, PAX2, LOXL4, SLC16A12, SYT13, CA5A, EPB41L4A, ACBD6, NLK, CUBN, LAPTM4B, UBAP1, CLASP1, CXCL14, SIRPA, FOXN3, ARFGEF2, CASZ1, BLNK, STK39, ARHGAP32, MPRIP, ACTR3C, ERBB2, PDE8A, TMEM131, GRAMD1B, CA4, LAMA2, FAM167A, NCK2, NDRG1, ANO6, SLIT2, PCDH1, PLA2G4C, NECTIN2, VPS13D, SULT1C4, PAPPA2, SLC17A1, SMIM35, DNM1, NALF1, SORBS1, UGT1A4, ANKRD44, PARD3B, PDE1A, TPD52L1, DAPL1, ADD1, MCTP2, SLC47A1, TEDC1, FXYD1, LHFPL3, KAZN, SCAF1, CCDC83, DERA, PTH1R, RNF212B, PLOD2, RBMS1, LMNA, FGD3, SPC24, TMEM51, FOSB, CPVL, SNX27, BCL2L14, ITPR1, SLC35D4, EIPR1, SYN3, TAF4B, WNK4, LHX1, LDLR, VCAM1, ADAMTS10, ATP6V0A4, CAMK2B, HMGCS1, EEPD1, XIRP2, SCAP, HEG1, LDLRAD4, MOCS1, TYRO3, ZNF586, FMNL3, ADAMTS2, MTNR1A, OGDH, SPATS2L, SLC45A4, WSCD2, TCERG1L, EPB41L5, BFSP2, TYMP, SULF1, EXT1, SULT1E1, ENTPD5, MT1G, SIPA1L2, SLC7A9, PHC2, CLDN16, NOS1, LHFPL6, EHD2, ZFP36L1, PAK6, DMXL1, MAP3K13, BORCS5, EBNA1BP2, PFKFB3, MFAP3, TMOD1, EPAS1, LAD1, TAPBP, ADCY5, LRRC20, C1RL, MPDZ, DIAPH3, TBC1D16, DUSP8, NCOA4, SNTG2, TG, CCN2, ATP1A1, ARHGEF7, RRAS, GSDME, HELZ, DENND2A, RUFY3, GAL3ST1, SPIRE1, KLF6, PPP1R12B, DPP4, KIAA1958, ITGB4, CYP4A11, PAQR5, ALDH3B1, TTLL5, ARHGEF37, MCU, MCRIP2, PON1, TMEM37, FAM174B, TMEM163, TJP3, IKBKE, BTBD9, KLHL5, FRRS1, SLC6A12, ACOT12, RNF43, LTBP4, HMOX1, ABCG1, SLC36A2, CD151, USP24, MEIS2, DUSP15, CLN8, RBP5, PITPNM2, RADIL, RHEB, FBXW7, SUCLG1, PCCA, RORC, CCBE1, CERS6, PADI2, C16orf95, DNMT3A, MAP7, DDC, IQGAP2, CLCNKA, COBL, UGT1A10, SLC6A19, VAC14, ADAMTS16, SYNGR1, NFIX, UPB1, SLC25A34, PGAP6, ZNF804A, EIF3M, CCDC192, NR4A1, ATP6V1E2, CA12, TTC38, ACO1, TRPV4, SARDH, SIGIRR, MEGF9, SLC22A13, ANPEP, CPEB3, CYB5A, HSPB2, GRAMD1A, MAML3, SH3BP2, PIBF1, SLC43A2, ZDHHC2, ITGB3, SIM2, PLCD3, BPI, PDLIM5, SH2D3A, PPARGC1A, FGD4, TCP11L1, NPAS3, FAM110B, SKAP1, AGBL4, ZNF846, ADCY7, ZC3H12D, THSD4, ZEB2, PANK1, IL6R, GJA1, SLC22A8, CDYL2, FYB1, TBC1D14, NTRK3, ESYT2, PNP, DOCK10, GAS7, NDST1, CHN1, HOXB6, CNOT12, TM4SF4, MUC20, ROR1, AKNA, ATP9A, PLPP3, XPNPEP2, MRPS6, PLCL2, PRR15, RBMS2, ACAT1, PKHD1, PLEC, AOC1, PSAT1, SCD5, MSC, ACADL, ARHGDIB, SLC22A2, TGFBR3, TNFRSF8, CHDH, FHAD1, ITPR3, OXNAD1, SOD3, AXDND1, SAMD11, HIVEP2, EIF4E2, FAM53B, LNX1, LMX1B, BAIAP2, GPR108, RIN2, TMEM52B, ERP27, BCL6, MAP2, AHNAK2, CNKSR3, SLC6A13, ENPEP, PRKCI, JPH2, IL4R, TXNRD1, RIMKLB, MROH1, BRD7, TSPAN9, TMEM117, PATJ, SLC12A7, CHN2, SORBS3, OSBPL10, ROPN1L, MARCHF10, FAT3, TMEM179, FYN, CEP152, SLCO4C1, NCALD, ENPP6, TMEM178B, HDAC4, NGF, NSMCE1, CLDN1, ACACB, NME7, GPRIN3, UGT1A3, IFITM2, RETREG1, BHLHE40, IQCJ, CLUH, SLC2A11, JAK1, MACROD1, APBA1, CRIM1, FGFR1, ESYT3, RELN, FMN2, C1orf21, PLPPR1, TRIM44, ATOH8, CAB39, ATP6V1H, WDR62, GAB1, DAB1, GAL3ST2, PFKL, TNXB, RALGPS1, RASGEF1A, ARHGAP23, LRBA, MYO7A, NFYC, MSRA, MTHFD1L, LRCH3, PLA2G4F, ZNF710, TMT1A, SLCO2A1, HOXB7, DGKI, CCDC85A, DPP6, MARVELD2, INAVA, RGS10, TTC33, AFG1L, PLA2R1, TFEB, POU6F2, TRPM6, TLE1, HMOX2, TLE3, TGFB2, JUN, ZDHHC6, SLC35F4, HOXB9, VPS37B, WDR90, NPR1, SIM1, CLCF1, PRKCD, RAMP1, PSORS1C1, IGFBP5, SEL1L3, PARM1, BACH2, INSR, MMP28, ABCC6, PRR15L, ABTB3, CRYM, JAZF1, SYNE1, GABBR1, RAB40B, IGFBP2, RYR3, TEX2, ERC2, RFX2, KIF16B, EBF4, TAF15, STPG2, SPP1, ITGA6, DNMBP, P3H2, TMEM213, DBH, MRPL33, TNC, SLC2A1, EPHA2, ABLIM2, ADM2, BIN1, PDZD2, ZNF575, ABR, DEFB1, KANK3, ATP6V1B1, SNRPD3, GLRX, KCND3, ABTB2, UTRN, RBFOX1, HS3ST3B1, JAKMIP2, MTURN, KL, ARNT2, SLC1A7, CDKL1, CCDC12, PCDHGA11, C1orf198, CLDN14, PRKN, STX18, AGT, CAMK1D, ACO2, EVA1A, GALNT18, POU2AF3, PCDHGA3, SHLD2, COL8A1, SBF2, AFAP1L2, SLC34A1, FHL2, FTCD, CIITA, RNF152, RBKS, NEDD9, GPR39, PLCB1, VIM, ME3, FAF1, PPARA, ESRRB, RAB11FIP3, SCARF1, KIRREL3, TINAG, GHRHR, CDC7, AIG1, ACVR2B, TOX3, HUS1, CACNA1C, LDB2, PPP6R2, TYK2, OVOL2, PPP2CB, EBF1, CYP1B1, SYNPO, SLC13A3, WBP1L, PLTP, FGD5, AP1S3, SERINC5, KIF26B, TBC1D9, B3GLCT, WNT5A, ALDH1L1, CFAP61, MTFR1, ARFGEF3, CORO2B, SAMD4A, TBC1D24, PHYHIP, GLUL, PRKAB1, ENPP2, DPYS, OSBPL6, BMP1, GSE1, MYH9, SNX24, PPM1L, MED15, KCNC3, MADD, TTLL6, PROM1, ABLIM3, SHC3, KCNH2, RFWD3, PGM1, SLC7A8, ZNF704, PSD3, FBLN5, CIMAP1B, PCP4, VWA8, CATIP, PREX1, IGF1, AGAP1, PHACTR3, EPHX1, HSPB8, PTPRO, PIP5K1B, GRHL2, SHISA3, SLC24A3, ADAMTS18, FOSL2, PXDN, DEPTOR, PDE7B, TMEM116, ATP6V1A, PRR5, SLC19A1, MTHFS, DACH2, LDHB, HIP1R, PLAUR, FAM222A, CCNY, FLT4, CARMIL3, LPP, SLC26A1, CLEC3B, ST14, EPB41L3, COLEC10, AKT3, FAM89A, ALPK2, ATP8B4, LAMA3, CDH1, LEPROTL1, JARID2, HEATR4, MED27, IFITM10, MB21D2, CYFIP2, IGSF9B, PLAT, COL16A1, PTPRQ, CCDC88C, SNX9, MAB21L4, IL23R, TSHZ2, GPATCH2L, DOK6, MTA3, COL26A1, NHSL2, PXN, RHEX, ADAP1, EDIL3, PCDHGB6, FLRT2, THADA, CAPN15, KCNJ1, AGXT2, LRRC8D, EFNB2, ANKS1A, HDAC9, ALS2CL, RHOQ, GCLC, SLC5A12, SDC1, PNPLA3, MAPKBP1, UMOD, TFAP2A, BCL9, GRHPR, EDC3, SPIDR, ERCC1, ITGB7, SLC16A7, MLH3, MAB21L3, ACSL1, SLC35F2, COLGALT2, VSIG10, MCC, SPOCK2, DYSF, EPCIP, ERBB3, ABAT, RAD9A, ALDH4A1, TFDP2, PCDHGB5, DPY19L3, BFSP1, NCAM1, CCDC80, ADAM10, GALK2, COL19A1, BAHCC1, BICD1, NKD1, SRGAP2, TPM4, USP2, SMTN, SLCO3A1, RAPGEF4, MYRFL, HEBP1, ETV6, WSCD1, LHPP, ELMO3, SH3KBP1, NTNG2, NOTCH1, CFAP57, ITGAV, HS3ST3A1, COL4A5, SPON2, ALPL, ATF6, MYCBPAP, IL1RAP, GFRA1, CDC42SE2, GNB5, ASB13, ZNF462, PARVA, CALCR, UGT1A7, CLEC16A, FNBP1, LAMA1, TMEM135, GRIK4, ADAMTSL4, COL4A2, ADAM19, MAP2K6, MSRB3, CDC14A, SLC7A7, PAK4, CAT, PCDHGB3, HTRA1, TSPAN14, PGAP3, MEIS1, HMGA2, ARHGEF17, SNX25, SGK2, F11R, IMPA2, ST6GALNAC3, MMP24, NKAIN3, GALNT16, PIGL, PPIL2, LRCH1, PRICKLE1, RIC8B, TMTC2, G6PC1, POLD3, SOSTDC1, TNNT2, CORO7, SEMA4B, ZC3H3, HDAC7, PLCB4, CDK6, PKDCC, RGS12, SFXN5, POLR3A, ELAVL1, SERPINE2, SLC13A2, SSPN, ADSS1, MYL9, LIPC, PLLP, CAV3, SLC3A1, LFNG, RUVBL1, KDM4B, KLF12, EPN2, STC2, GGT1, ANXA2, YBX3, PPFIBP1, KHK, FRMD1, RAD21L1, SEMA5A, ESRRG, NPC1, LRP6, EHF, MYADM, AKAP1, BCR, SOBP, ACOX2, SPAG17, CES4A, ANO10, ABCC1, TRPS1, RAI14, FUT6, SHROOM2, CWH43, MTR, SLC38A11, DIP2B, FUT8, LOXL2, NID2, MERTK, DYNC1I1, NRL, IL4I1, SLC12A3, FGF2, HNF1B, KLHL6, CAV1, FXYD2, RTN4R, PIGQ, DGAT2, LIMK2, TSPAN1, FECH, ACSF2, S100A2, PAG1, DDAH1, F5, GRB14, FHOD3, NYAP2, GLS, WDR91, ADGRL3, RPS6KA2, LRFN2, PRR5L, RAD18, MYO6, RIPK4, LIMCH1, PDLIM2, ILDR1, MVB12A, CMBL, SUSD1, VLDLR, HS1BP3, ICA1, OLFML2B, SGCD, ENTREP2, HOOK2, GULP1, ITGA1, ADGRL2, FOXO1, ZNF703, PBX2, ITGB8, GSR, GPR78, SETD4, SUMF1, CDH11, CHL1, GABRB3, FGFR3, GAD1, SMIM24, MFSD2A, TFAP2B, INF2, AHDC1, KIAA1755, POLR1A, BNC2, FER1L6, ANK1, ALDH3A2, ESRP1, CLDN4, PRKCE, CNIH3, CHPT1, UGT8, ADGRB2, RPH3A, RANBP3L, ABLIM1, LGALS8, PRKCH, PCDHGA8, AKAP12, ERGIC1, SLC35G1, SESTD1, SLC17A3, KCNB1, TRIM2, INPP4B, CCNJL, ARHGAP28, OSBPL3, GRAMD1C, CCNK, FRK, LBP, UPF1, MEX3B, HADH, KDM2A, PRKAG2, PCDHGA1, CAPN3, TDRD3, PTPN9, MT1H, ENTPD4, NADK, AUH, ARMH4, BMP2, NCOR1, TSHZ3, PLAC1, FREM1, PRKCB, PKIG, ITGA3, PTPRM, WLS, CELSR3, PLEKHA6, TNFAIP8, FRS2, GPR160, SERINC2, TSPAN5, LBH, GNA14, MTCL1, ARID1B, CLSTN3, TMEM258, POU3F3, EPS8L1, ITGA11, SPIRE2, C5, DPF3, FRMPD2, LIMS2, PLXND1, LYPD3, GRIA3, LRP4, KNG1, TEAD3, RUNX1T1, RECK, ELFN2, DCDC2, RAB35, MYO1C, GLTP, FABP3, FIGN, SPOCK1, STARD8, TOX, RNF10, TACC2, ACP3, FADS1, IL2RA, WNT10A, CRYL1, RAB15, KCNK5, ADAM22, BICDL1, HSPB7, TCF7L1, NTN1, MYO1E, SCTR, TBCD, ANGPT2, NHEJ1, CHI3L2, DRC9, HK2, MPP2, DDX46, ACSS1, HAUS7, TEAD4, SLC16A13, CPXM2, IFITM3, EGR1, TANK, RIPOR1, TRPC7, BMAL1, TLN2, TSC22D3, TMEM178A, CNTD1, MAP3K15, GREB1, RASA3, HS3ST1, CSRP1, NECAB1, TMCO4, NXN, GTF2IRD1, KIF13B, ADK, SACK1B, SELENOP, HIBCH, MCPH1, WFS1, EGLN3, LANCL2, ELL, DLC1, CRIP2, SYT6, EPHB1, ASAP2, TGFA, MAMDC2, ARHGAP27, TRAF1, BRF1, DUSP5, ZNF385D, DENND2D, NDUFAF6, PEPD, METTL8, CFH, SNX8, TMEM132D, SULF2, PXDC1, SYK, KRT80, MGAT4A, CFAP161, RIPOR2, TNRC6A, AFTPH, RAD51B, CTSH, TRHDE, TPM1, CDK14, PLEKHG2, EML6, PTH2R, SLIT3, POMT2, INHBA, IRF6, TENM3, WIPF3, ELOVL5, MICAL2, MAFK, STAC, ARPC1B, ACSS3, ARNT, ABCC9, XYLT1, PACSIN2, RALYL, ARHGEF38, SEPTIN6, ANXA3, AKIP1, LEMD2, METTL9, FOLH1, KCNT2, ZNF423, SOCS3, ARHGAP10, PTGER3, TNIK, CDC42EP1, BOC, TNIP1, CAV2, B4GALNT3, OCA2, IDO2, MYO1B, CDH9, GABRB1, BICRAL, COX19, B4GALT5, ZSWIM4, BACE2, LIMK1, HAVCR1, AGO2, HNF4A, NR1H2, TOM1L1, PTPRN, ALDOB, ENPP3, GOT2, CAMK2G, PRKCZ, ETS1, PTPRE, SLC20A2, MRGPRF, CDC14B, LONRF2, ASAP3, TSPAN2, KCNG2, TBXAS1, DACH1, MAGI1, FRMD6, CHRM3, KCNJ3, GRAMD2A, RARB, PISD, RTN4RL1, TXNRD2, COL12A1, AGRN, PPFIA4, SLC9A3, RBM47, SLC45A3, NR4A3, SEMA4A, RASGRF2, STK40, ATP6V0E1, TSPAN7, IRAK2, ADGRG6, AGPAT3, SLC9C2, ISG15, ROBO1, ATP10A, PTP4A3, LRP1B, ZNF536, FAM184A, QDPR, NIT2, MECOM, ZFPM2, SACS, TMEM72, MTARC1, CHURC1-FNTB, DISC1, GLCE, DKK3, ITGA10, TBC1D10A, NEK6, FMNL2, CYP27B1, ST6GAL1, SLC35B4, PARD3, NRCAM, PFKFB2, KCNH7, NUDC, PAH, ARPIN-AP3S2, TNS1, SORCS3
